Source: Rummagene, which extracts columns of genes from supplementary tables. Genes are given as human symbols even where the study used another organism, and not in the table's order.

Genes (92): CD160, GZMK, BACH2, CHN1, CX3CR1, SYTL2, KRT73, LAG3, F13A1, HLA-DOA, MFSD6, SEC14L5, PTPRM, CD151, ZNF75D, ITGB3, FYN, GNG11, PPBP, HLA-DPB1, ZNF792, TMED10, CTLA4, ADAM10, FCRL3, PHACTR2, CENPK, PRDX6, LRRN3, ATXN1, HCST, MB21D2, PLAAT3, SON, PXYLP1, IL2RB, SMAP2, PRAG1, ACSL5, MMP28, SPOCD1, TTN, KRT72, NRGN, LPAR5, KLRD1, PTGER2, NR3C2, LEPROTL1, LINS1, ST8SIA1, SSH2, BCL2, ABCC3, NRCAM, ASF1A, SAMD9, ITGA2B, DCAF7, FCER1A, PF4V1, SIRPG, SLAMF6, LBH, BAZ1A, CACNA1I, MBP, TSPAN5, MAP6D1, ANKRD55, IL23A, IL16, APOBEC3G, CAVIN2, COA3, ZNF404, ACRBP, CLEC1B, FHL1, GP9, CPA5, MAN2A1, ZNF683, RGS18, C19orf12, PJA1, TUBB1, TSC22D1, PPP3CC, KRT1, FCRL6, RETREG1
Column: 41467_2017_2688_MOESM18_ESM.xlsx-c_overlap_early_late-Unnamed_4
Caption: polypeptide strand show clustering in the FAT (21/67 (31%) total mutations) and PI3K (11/67 (**16**)  Supplementary Data 16

Genes (251): PLPP1, THEMIS, SLC8A3, HPS3, SLC9A1, EOGT, CYFIP1, CRLF3, KRTAP5-3, TNFSF4, RBL1, UGT2B17, OAS2, PDLIM1, METTL13, SAMSN1, SFXN1, XRCC5, ATG4A, PKD2, DPPA4, KRTDAP, PIK3CG, VAV3, EVI2B, AIG1, UBASH3B, KIF12, TMEM140, NPTN, NDN, SLC2A8, CBX2, LNPEP, HOMER2, H2BC5, RIMS3, BUB3, L3MBTL3, ETS1, CEP15, LRFN3, TNFRSF1B, NCK2, CDC14B, INKA1, VWF, SMOX, ZNF680, RAP2A, H3C7, CCL20, HNRNPC, WFS1, INTS9, ZNF441, PALLD, TSPAN33, C14orf132, VAPA, GIMAP5, PRR5L, NRIP1, REEP5, RAB33A, CD9, KIF16B, NDUFS6, KIR2DL4, IL12A, PAM, CA2, ZCCHC17, SSR1, JAK1, TTC38, CXCR4, SEL1L3, TXNIP, CLCF1, TICAM2, FYB1, C12orf75, AFAP1L2, PCED1B, ZNF101, SYTL3, SOX8, MXRA7, VCPKMT, TPM1, B4GALT5, HPGD, FBLN2, SEPTIN5, FNTB, CNOT7, TMX4, NETO2, SUPT16H, NFE2L2, BCOR, PLEK, ADRB2, NPAT, SLC26A11, PPP1R18, SPINK2, TK1, PDE4C, ICA1, SERPINE2, RRAS2, UBE2E2, TOP1MT, REG4, WDR7, VCL, ZNF627, BMP6, GIMAP8, ZEB2, TMX1, CSTF1, SYNE3, ZNF146, WBP1L, CCL5, CHN2, SEC62, S1PR1, TSPYL5, NCALD, ABCC4, HMGN4, FAM89A, M6PR, CNRIP1, PRSS23, MESP1, DLGAP5, LDLRAD4, CPSF2, ZNF821, CELA1, TRAF3IP2, SPRY1, ARAP1, PDE4B, ARL6IP5, OLFM4, CXCL5, TCTN3, ZW10, MARCHF2, PHF23, NUAK1, FBXO34, SCGB1C1, GRAMD2B, CACNA1H, ALOX12, RACGAP1, GIMAP2, CDC20, CHSY1, MYLK, RUNX1, GALC, MAP3K7CL, TSPAN19, IL17RB, PTPN13, PPIL2, ITK, CCR9, C12orf42, KBTBD11, IL18RAP, SLC40A1, MYB, MSC, CEACAM8, LTF, AIRE, MRFAP1L1, ZNF721, LYAR, FGFR1OP2, UBASH3A, TACSTD2, DAB2, GIMAP4, TOP2A, ESX1, VSIG2, SCD5, TOGARAM2, KIAA1671, DLAT, TMEM158, TSPYL4, CTNNA1, GIMAP6, TIGIT, BRWD1, FRS2, F2R, PTGS1, SMAD3, TENT5C, CTDSPL, DUSP16, COX6A2, DCUN1D1, TOX2, ZNF185, NT5E, ENDOD1, AGPAT5, TSPAN9, KIR2DL3, ABTB3, SPCS3, BEX1, ACER3, ZFP36L2, LGALSL, AKAP19, CAMTA1, MFAP3L, EPHX2, ATP6V0E1, TBC1D4, CXCR6, ARHGEF3, DENND11, CTTN, GNG2, CBL, IFTAP, PDE4D, ENC1, PRDM1, SDHD, LAMP2, SLA, PRKAR1A, SLC25A43, GLCCI1, EFHD1
Column: 41467_2017_2688_MOESM18_ESM.xlsx-c_overlap_early_late-Unnamed_5
Caption: polypeptide strand show clustering in the FAT (21/67 (31%) total mutations) and PI3K (11/67 (**16**)  Supplementary Data 16

Genes (810): TNFRSF21, ICA1L, GPAA1, PHF5A, QTRT2, SIK3, DKC1, ZNF655, DEXI, MXI1, SS18, POMC, PLK4, HMGXB4, MZT1, IL17RB, MAP3K20, CDK10, CMIP, MED9, KLHL11, H3C4, TUBB6, ARL4A, IPO11, ATP11B, DPAGT1, RPUSD3, TRIAP1, CYB5B, TRAPPC11, NUP88, C3orf38, DPM1, H2AC6, SEPTIN11, CAMK2N1, MB, YTHDF2, H2BC12, NUB1, BRF2, DNAJC24, INTS12, DCAF7, PIGU, MRPL18, SETD3, AIFM1, CRISP1, PRKAA1, SACK1D, UBE2D2, KLLN, RPS7, GSDMA, ANKRD20A1, HSPH1, PATZ1, VPS41, TMEM192, ANXA2R, ZFP91, NAF1, SRSF10, PPID, PSMD6, RB1CC1, ING3, LYZ, BLOC1S5, LGALS14, MALSU1, BLOC1S2, FBXO11, NRBF2, COL9A2, KRT39, AIDA, ABCA1, KCNH3, TUFT1, HIP1R, CD53, METTL13, OR8B8, PNO1, TMEM59, PCNX4, GPR15, ARHGEF2, PSMD12, RTEL1, TCEA3, VCPKMT, HBP1, MRPL47, BAG4, NFATC3, LDAF1, H2AC21, MAD2L1BP, TTN, FOXO3, MBP, UBE2G1, CLDN20, PIGA, KHDRBS3, ZXDA, RASA3, EIF2B5, ARID4A, SON, PDE7A, DYNC1I2, RSBN1L, SCRN1, RAD23B, RIPOR2, RAB2A, TIMM23, HM13, NEMP1, CSNK1G3, SLC71A1, ZNF18, CDCA4, UBE2D3, NFKBIA, ZBTB5, TXLNG, ERN1, CEP112, ACBD3, CBL, RAB5B, IGF2R, H3C15, RNMT, OTUD4, TOR1AIP1, H2AX, DNAJC15, HINFP, YEATS4, NAA20, KMT2E, RNF10, APBB1IP, MAGI3, SKP1, AAR2, G3BP2, ZXDB, PRC1, JADE1, SMC3, EMC3, PARP8, RIOK1, ST6GALNAC4, FAM133B, HSF2, AHSA1, SALL2, UTP23, NCKAP1L, TAF1D, H3C7, SFT2D1, SPTAN1, CDC42EP4, WIPF1, AGAP1, HSPA1A, EXOC2, MVB12B, EHD1, NR1D2, YWHAB, LTC4S, PSMD10, MED30, ZNF207, GIMAP8, POMGNT2, ALDOC, LRATD2, MLKL, RIOK2, SETMAR, LLPH, CTSC, TSFM, RAB7A, LONRF1, FOXRED1, CDK5R1, NCAPH2, SNRPB2, PSMC2, CNIH2, PACSIN2, ELK4, DYNLT3, MASTL, KPNA2, ATAD2, KLHL28, ENPEP, RBM48, KDM2A, FEM1B, NUP54, DNASE1L1, ACSL3, PCF11, NFIA, TTL, RASAL3, PHF23, IP6K2, TTC17, SETD9, TXLNA, PPP6R2, ZNF322, DNAJC2, RALBP1, CEP43, ZNF792, STK40, ZNF730, ASB8, ADPRS, CPVL, TMSB15B, CCDC59, CA5B, EIF1, SCD, VAPA, DCAF4, USP42, VMP1, EOLA2, SLC40A1, DDX47, MSL3, AGK, PRDM2, PNPLA8, POLR1F, H4C6, COX16, GABPB1, SMIM13, VSIG2, TFIP11, RAMAC, GOLT1B, GALNT4, TNFSF14, OSER1, LARP6, STX6, H2BC18, TLN1, MATR3, ARHGEF3, ZHX2, CTAGE15, FBXO21, ZNF618, FYN, PAK2, PHRF1, GPRASP2, SLC4A5, TAF8, ARL17B, SACM1L, ZMYM6, ASB3, CTNNAL1, ATP6V0E1, JOSD1, IQGAP1, GIMAP5, FAM120B, LYZL1, RESF1, EID2, PPP2CA, HMGB3, MAX, UTP15, LAPTM4B, RPS6KA1, CDKN1A, HDIP1, TMPRSS11E, H1-3, MIDEAS, CA11, H1-5, AKTIP, ANXA7, VWCE, PITHD1, CABYR, RSPH1, MBIP, SMDT1, SLC25A20, TMEM70, LONRF3, PYGB, MORF4L1, NVL, BAZ1A, COPS8, H2AZ2, SPRY1, LRRC8D, RCE1, FKBP5, TP53INP2, COLEC11, IL10RB, SRRM1, HNRNPA2B1, COX10, MRPL22, H4C13, ZBTB43, ALG11, CLIP4, BCLAF1, RELB, DUSP10, LARP4B, PPTC7, KHNYN, NBEA, H2AC8, EOLA1, ACAA2, PTPN6, CIRSR, ST7, SH2D3C, GTF2B, ZNF789, SDE2, PEMT, BCL7B, HNRNPDL, SNX27, GPM6B, OSCP1, PTPN1, EXOSC9, WBP11, PIM3, KLF6, DENND2C, SLC4A7, DHX57, PARP2, DUSP2, TRMT10C, PSMD9, ASNSD1, WDR43, GSTM2, EIF4H, TRAM2, MFAP1, GLT8D1, TMEM223, UBE2L3, DNAJB9, RAD51, TUBA4A, RAX2, THUMPD2, VPS37D, TAF5L, ATG7, ITPRID2, H4C15, PRMT2IP, HIPK2, SPATA2, RAB9A, TTC13, COPS3, MOB4, DEGS1, MED13, NUP43, HAS3, COL6A1, RMND5A, PIK3CA, H4C5, NFIX, HSPE1, PLCB1, BUB3, CSHL1, NGDN, GNG8, SKAP2, ZNF263, PPM1A, H4C14, SYS1, ZNF154, SLAMF6, XPO6, ZNF248, NOP58, AP1M1, AFDN, ATXN2L, H1-2, DNAJC27, DRG1, MARCHF5, GFOD1, DUSP8, EXOSC6, BCL2, CSTF3, LDLR, TOMM20, GRPEL1, CLDND1, CD200R1, SLC9A4, NSFL1C, RALA, SIPA1, CRY1, ARPC5, GIMAP6, TCAF2, CAP1, ODAD4, NAA30, DDX24, SRP19, BNIP2, GTF3C4, BOD1, TBC1D15, IDS, PDE8B, FAH, PCID2, SLC30A5, ILF3, NRTN, FANCB, BTN2A1, DUSP11, HSPA8, TNFRSF13C, RBSN, CDS1, DDX21, P2RY8, FXR1, NOTCH1, GIMAP4, H3C13, TRPV2, CTC1, ZW10, AKAP8, CDK2AP2, CWC25, TTC39C, TP53BP2, DDB1, UBAC2, SESN1, FBXL16, TSPAN13, ACAT1, TIMM29, NMT1, SERINC1, PLEKHM1, RPA2, CUL4A, PSMA2, PKD2, MAT2A, RBM11, RAB22A, GNA13, ANKRD36, TRIM5, PRKAR1A, TNPO1, H1-4, MUL1, TFG, BBOF1, MNT, MYBL1, RAB10, MT2A, DRC5, ATG4A, CRYZ, TLL2, DYNLL1, CHCHD4, MMD, ASPN, UPRT, HPS4, SLC25A36, HSPA1B, RPF1, GNPDA1, CHPT1, RAB15, ACO1, ZNF136, LARGE1, BHLHE40, REXO2, GRK5, WHAMM, H4C16, ARRDC4, RAE1, CDC14A, CASZ1, TSN, ADNP2, COPS2, PEAK1, ZNF326, CCDC77, FEN1, EP300, RUVBL1, DSTYK, ZMYM1, DHRS3, SV2B, RPL32, FIGNL1, PEX13, PTPRF, ITPKB, RAB40C, CERS1, SNAPC3, SH2B3, RNF13, FBXL3, SPTY2D1, ITK, TRIM23, LRRC8C, TPM3, IFT57, BSDC1, ETS1, PPP4R4, COQ10B, ETF1, NGRN, ITM2C, NCOA3, DRAXIN, FLI1, CD83, MVD, DTX2, MT1A, USP30, EXT2, TRIP11, TGIF1, HNRNPM, MRPL20, ATL2, SAXO5, PER2, M6PR, MRPS25, TRMT61B, ARHGAP30, KLF2, HSD17B4, PIK3C2A, DCP1A, HAUS8, TMEM11, EIF1AD, MRPL44, LNX1, PATL1, C1QTNF6, TRAF5, LRRC37B, ARHGAP9, TANC2, BNIP1, C19orf73, RWDD1, ZCCHC17, KLHL24, SLC37A4, ISCU, PARN, PLEKHF2, C18orf21, TMEM254, DNAI4, CREBRF, PDIK1L, MTLN, GLS, EIF2AK3, RAB21, PLXNA3, KLHL6, TRIM4, ZNF765, SAAL1, WNT10B, FBXO3, H2AC15, SKA2, PARP4, ZSWIM6, CLOCK, AKNA, ACSL5, ATG14, OAS2, AFF3, BEX2, PHLPP2, IFNAR1, MCF2L2, HPCAL1, SPHK2, H3C6, MAL2, USP13, CDH23, ILF2, CCL28, OXR1, SULT1A1, ASB7, EIF5, CPSF2, TMPO, TPCN2, NPTN, RAB11FIP2, PRNP, SLC8B1, SREBF1, ZNF850, NKIRAS1, AARS1, ACKR3, SLC25A26, EYA3, PLEKHM2, H3C10, RANBP2, NT5C2, SLC7A1, ZNF541, PLRG1, ACTR3, SBDS, COPB2, VIRMA, ABCA5, TFB2M, GGT7, TADA1, DHX40, PSMA3, PPP1R8, SENP2, TET2, PCSK7, NLRX1, RORA, CENPN, RIPK3, MTMR1, SMARCA5, KANSL2, BAZ2B, RAB30, KLHDC2, NPAS1, KBTBD8, MICOS10, PBK, HARBI1, NPAT, UPF2, TOE1, PCMT1, RTRAF, CBR4, H2BC5, STIP1, SLC71A2, TBL1X, LPAR2, MMS19, SLC5A3, TFAM, IRF2BP2, HERC5, POLR2D, ZBTB10, ZBTB21, IGFBP5, H2BC26, GLRA2, SPRTN, GLG1, DOP1B, SCYL3, ZSCAN32, CRY2, FBXW7, EPG5, EID3, MB21D2, CDK7, WDR48, AMFR, UQCRFS1, UTP18, MAPK6, CAMLG, BTG3, NXT1, ADIPOR2, DAG1, CCM2, ACLY, SDHD, DNAJC25, EIF1B, ISCA1, PPIF, MED19, KLF9, MMADHC, CWF19L2, HSPA14, MX2, BEX4, COA3, H4C2, TACC3, GAD1, KLF10, OPTN, KLHL22, CENATAC, RASA1, PFN2, CDC5L, DHX9, RNF213, HPS1, ZNF410, CES3, CD47, CUX1, HROB, NOL10, FBXO8, HSPD1, PRIM2, THRA, CIBAR1, NAV2, EAF1, HIF1A, HAUS2, ZBTB25, LPAR3, YTHDF3, PDE4D, ABCC5, HLF
Column: 41467_2017_2688_MOESM10_ESM.xlsx-a_chr11_fc_1_5_p_0_05-Supplementary_Dataset_8_Differentially_expressed_genes_associated_with_chr_11_loss_and_chr_8_gain_lesions
Caption: regions (Fig. 2e) and with specific GEPs, e.g., chr.11 MDR with dysregulated SLAMF6 or chr.**8**  Supplementary Data 8

Genes (714): MVB12B, NCOA3, SNAPC3, RASA1, C19orf73, PSMC2, ATG7, C18orf21, SULT1A1, RPS6KA1, IQGAP1, LOC124903372, SETMAR, C1QTNF6, FBXO8, ZBTB21, ST7, SLC37A4, SDHD, FLI1, BRF2, HPS4, ITPRID2, POMGNT2, SV2B, CIRSR, NFIA, ACAT1, IL17RB, PDE7A, ARHGEF2, CLDN20, MATR3, RIOK1, METTL13, EIF2B5, H2AC21, DHRS3, YEATS4, LRRC37B, CD47, FBXL16, CSNK1G3, ZNF154, GTF2B, LARP6, HAUS2, SPATA2, BUB3, GPR15, MRPL18, ACSL3, USP13, ALDOC, MED19, PPP6R2, YTHDF3, TFG, NUP88, RAB22A, LDLR, TFB2M, PATL1, STK40, SKAP2, MAIP1, PEMT, P2RY8, RAB10, EIF1B, GGT7, IPO11, SLC71A1, RALA, MZT1, SMDT1, TUBB6, ZW10, ISCU, TAF5L, CLIP4, POLR1F, HSPH1, MVD, DAG1, TIMM29, DPAGT1, NOTCH1, SS18, PHF23, CBR4, ZBTB5, DUSP10, LONRF1, NPAT, WDR43, RMND5A, ATL2, ETF1, ADIPOR2, SLC7A1, BCLAF1, CDCA4, MIDEAS, DNAJC25, CWF19L2, CABYR, H3C4, MXI1, IGF2R, RUVBL1, EXOSC9, CLDND1, UBE2D3, OSER1, SAXO5, RBSN, NFIX, ATG4A, HSPA1A, AKAP8, CEP43, HLF, PSMA3, TTC39C, MICOS10, ING3, TPCN2, SLAMF6, PCID2, PARP4, HNRNPM, BBOF1, KLF10, PRKAR1A, KLHL11, RWDD1, RPA2, PPIF, AKNA, RASA3, HNRNPDL, TET2, CDS1, DNAJC2, ZNF263, RAB15, PITHD1, SERINC1, EID2, SLC30A5, PRNP, EIF4H, GPRASP2, H2BC5, TUBA4A, TRAF5, NAF1, DUSP11, MRPS25, SAAL1, WNT10B, DKC1, SLC71A2, CDK10, TMEM254, TBC1D15, UBE2G1, TRIM23, DRG1, CSTF3, PEX13, DNAJB9, PDIK1L, TRIM4, HM13, VIRMA, GPAA1, LNX1, ANXA2R, LBHD1, TAF8, AGK, TTC13, PKD2, UTP15, TCEA3, NT5C2, LRATD2, NOP58, MAPK6, DUSP2, ABCA5, KMT2E, SLC4A5, ZNF248, GOLT1B, CDC14A, KHNYN, PPTC7, NFATC3, GIMAP8, PIGU, PRDM2, EIF2AK3, ZNF136, DTX2, IFT57, NUP54, RAB21, USP42, EXOC2, ATXN2L, XPO6, CPVL, PTPRF, VMP1, MFAP1, ABCC5, RNF13, NCAPH2, FAM120B, MALSU1, DUSP8, H2AZ2, TNFSF14, GRK5, NFKBIA, AFDN, ASB8, TMSB15B, BCL2, OSCP1, LYZL1, UTP18, PYGB, PLEKHM1, PIK3CA, LRRC8D, HDIP1, SLC25A36, SH2D3C, ZNF618, MAD2L1BP, CRY2, HMGB3, MCF2L2, SIPA1, MUL1, NKIRAS1, JADE1, ATAD2, NUP43, HIPK2, EIF1, TLL2, COPS2, TTL, MED30, LPAR2, PFN2, CCDC59, UBE2D2, HROB, TTN, EAF1, FOXRED1, KLF2, RNF213, PDE8B, KLHL28, SETD3, COQ10B, TACC3, PARP8, AMFR, GTF3C4, ITPKB, NPAS1, RAB9A, QTRT2, TOR1AIP1, FBXO21, GIMAP5, PBK, GLT8D1, TP53INP2, OPTN, H1-2, VSIG2, BAG4, OXR1, MMS19, CLOCK, ATP11B, CDK7, BCL7B, WIPF1, AAR2, GNG8, LAPTM4B, PCSK7, RAB11FIP2, TP53BP2, RALBP1, FBXO3, PIGA, TMPO, TNPO1, SETD9, NLRX1, MRPL47, TTC17, EOLA2, TMEM192, TSN, DCAF7, POMC, H2BC4, DRAXIN, ITK, ZNF207, PARN, BTN2A1, H2BC12, NCKAP1L, RIPK3, MTMR1, IFNAR1, HBP1, EHD1, RAX2, HIP1R, CA5B, GPM6B, PNO1, RNMT, PER2, EIF5, LGALS14, GLS, HINFP, TRMT10C, ARHGAP9, MX2, UPRT, ODAD4, DHX57, HIF1A, SNX27, ZSCAN32, ACBD3, HPS1, G3BP2, AHSA1, BEX2, DNAI4, MRPL22, KLHDC2, SLC25A20, CRISP1, AIFM1, FBXO11, ABCA1, COL6A1, CIBAR1, LARGE1, FEM1B, ASPN, JOSD1, ZNF789, MT1A, CMIP, MBIP, USP30, TSPAN13, REXO2, PHF5A, H2AC6, LARP4B, GNPDA1, NAA30, SLC4A7, TFIP11, DDB1, RIOK2, MBP, DDX24, WBP11, ANKRD36, HPCAL1, H1-5, THUMPD2, CRY1, STIP1, RAB7A, OTUD4, SENP2, ZXDA, BEX4, COA3, KHDRBS3, SCYL3, PLCB1, NAA20, ZBTB25, HSF2, DEGS1, AFF3, COPB2, RELB, TRPV2, PTPN1, EID3, SLC9A4, CERS1, VPS37D, PATZ1, AARS1, TXLNG, ZNF792, CASZ1, RTRAF, CRYZ, PRC1, RSPH1, SPRY1, CES3, FAH, NBEA, FIGNL1, DNAJC27, RAB30, TRIM5, GIMAP6, NOL10, MED9, PLEKHM2, TFAM, ACTR3, SACM1L, ARHGAP30, ZMYM1, RB1CC1, RNF10, KBTBD8, TGIF1, TRAPPC11, TSFM, UQCRFS1, EXT2, HSPA14, HERC5, HAUS8, GSDMA, OR8B8, PHLPP2, CNIH2, RAD51, ISCA1, SPRTN, AGAP1, BNIP1, HAS3, ZBTB10, CREBRF, CDC42EP4, CENATAC, ZNF326, PTPN6, RBM48, SRRM1, WDR48, PLRG1, SYS1, TLN1, DHX40, ARID4A, ZCCHC17, COPS8, ST6GALNAC4, SALL2, H1-3, BHLHE40, DOP1B, SMARCA5, TRAM2, DENND2C, NGDN, CUX1, CENPN, FMC1, MTLN, ANXA7, UTP23, BLOC1S5, NVL, CD200R1, CCL28, KCNH3, ASNSD1, INTS12, TRIP11, UBAC2, BAZ1A, ARHGEF3, ZNF655, H4C16, WHAMM, EPG5, LYZ, CBL, ADNP2, PSMA2, FANCB, TOMM20, ADPRS, FEN1, TRIAP1, DYNC1I2, SLC35G4, RSBN1L, MAP3K20, NUB1, SMIM13, PCNX4, ARPC5, COLEC11, PPM1A, C3orf38, DCAF4, LPAR3, CD83, GAD1, IGFBP5, CUL4A, NAV2, BAZ2B, FAM133B, FYN, MASTL, KLHL22, DEXI, BTG3, PDE4D, MAT2A, PPP2CA, PPP4R4, IRF2BP2, PRKAA1, KLF6, PNPLA8, PACSIN2, ZXDB, CAMK2N1, KLF9, BOD1, IL10RB, CTSC, CDH23, SREBF1, RAE1, PEAK1, DNAJC24, ETS1, PCMT1, ATG14, TADA1, RAD23B, H1-4, MMD, ACKR3, CPSF2, THRA, SFT2D1, CAMLG, SDE2, UPF2, NRTN, DRC5, HNRNPA2B1, MNT, PLEKHF2, RPUSD3, RESF1, CD53, MAX, TBL1X, SON, H2AX, GIMAP4, MSL3, NXT1, PIM3, DPM1, ZNF541, LDAF1, STX6, SCRN1, TMEM11, TMEM59, PSMD6, ACSL5, PSMD12, ACO1, SNRPB2, CCM2, ERN1, NMT1, COPS3, HSPA1B, IP6K2, APBB1IP, SELENOM, SLC8B1, GSTM2, FKBP5, DYNLT3, CDKN1A, RCE1, RPS7, PPP1R8, ZHX2, DDX21, SPTY2D1, COL9A2, H2BC26, EYA3, ASB7, COX10, MB, ZBTB43, MARCHF5, LRRC8C, CHPT1, MRPL20, SEPTIN11, AP1M1, SCD, HSD17B4, VWCE, FBXW7, ILF2, ZNF850, GLG1, M6PR, ATP6V0E1, CTC1, LONRF3, TRMT61B, HMGXB4, FXR1, GNA13, MAL2, CAP1, BNIP2, ILF3, SIK3, BSDC1, CHCHD4, RBM11, NR1D2, EP300, SPHK2, HSPD1, PAK2, PARP2, CA11, RANBP2, PLK4, CDK2AP2, SLC40A1, EOLA1, GRPEL1, RPF1, SACK1D, VAPA, DHX9, PPID, CDC5L, MRPL44, RORA, TNFRSF13C, OAS2, ITM2C, GLRA2, TUFT1, RAB2A, PLXNA3, NSFL1C, TMPRSS11E, TXLNA, CTNNAL1, NPTN, DNASE1L1, MAGI3, DNAJC15, HARBI1, CDK5R1, PRMT2IP, MMADHC, ELK4, EXOSC6, PSMD10, ZSWIM6, YWHAB, TNFRSF21, VPS41, ARL4A, ACLY, CCDC77, VCPKMT, MORF4L1, MLKL
Column: 41467_2017_2688_MOESM10_ESM.xlsx-a_chr11_fc_1_5_p_0_05-Unnamed_7
Caption: regions (Fig. 2e) and with specific GEPs, e.g., chr.11 MDR with dysregulated SLAMF6 or chr.**8**  Supplementary Data 8

Genes (468): AGTPBP1, GSTO1, ZNF10, CRYZ, ATXN7L2, IRF2BP2, DLG3, GNG8, ARRB1, OSER1, C12orf75, ASXL1, CFAP298, HOXC4, EYA2, MSC, POMC, KBTBD8, PYCARD, SLC25A36, PARP2, USP46, GALK1, CEP44, FBXO3, VPS37C, GFOD1, NPTN, PIK3IP1, ZEB2, NUP88, SERTAD3, LTA, RHBDF2, TEX14, WHAMM, MGST3, SON, PDZD4, MED23, SNX10, DKC1, TOMM20, MOB3C, MBIP, DUS3L, SMUG1, LRATD2, ALG3, ACOT9, XDH, SERPINF1, SCX, PTPN6, NRBF2, HIPK2, VPS35, FXR1, TFB2M, CDKN1C, PAGR1, KDM2A, EID3, BTG3, ACTA2, TM4SF19, ZNF18, PIK3AP1, PREB, ABCG1, DEXI, VAV3, CD2BP2, DDIT4, TGIF2, PTDSS1, ID2, FHL1, TGS1, LANCL2, HSBP1, TEX264, PAK1IP1, PPP3CA, DDX21, EIF2AK3, CCR1, ZNF622, CD44, MT1X, RIMS3, PTRH1, ARL6IP5, ATXN2L, IGF1R, S100A11, MGAT1, SESN1, MEGF9, HLF, ALG11, SPTBN1, RGS12, C17orf58, GNA13, TUBA4A, GCNT1, DDB1, MYC, GPT2, MTLN, GLB1, COIL, MRPL20, BTLA, LAT2, HSP90AB1, PDLIM7, RWDD1, PLLP, MAGI3, ZNF317, CX3CR1, RRP36, TCERG1, JADE1, HCST, SDF2L1, ABCE1, CSDE1, PTPRC, EBAG9, SDHAF1, TUBA1C, CKLF, PGAM1, CYLD, SLC25A26, ATP6V0E1, RAB30, DTX2, YWHAB, RAB5IF, PLOD1, PRRT1, ASNSD1, TGIF1, ADNP2, HARBI1, BNIP1, PALLD, TMEM254, CCPG1, BOP1, MED30, FAABTP, SRRM1, SRPRB, NR1D2, KIAA1671, ENG, SLC15A4, RHOH, OGDH, NACC2, ATP6V1D, VKORC1, CEBPA, TUBB6, ILF3, PDE6D, PHF13, COA3, CLK1, INO80D, BSDC1, C5orf24, HAVCR2, LIMS1, COPS3, ZBTB10, FAM89B, FAM20C, PLGLB1, ATP1B3, BRK1, PARP8, MTPAP, FPR2, RALBP1, ST8SIA1, CD63, CEP95, AKAP12, RPL8, ETS1, PRDX3, TARDBP, SKA2, ZHX1, CALR, MAPK1, IBA57, LILRA5, FGD4, CTLA4, PARD6A, XRN2, ISCA1, COMMD1, SLC1A4, TMEM88, LAIR2, CAPS, TMEM205, MTX3, C8orf33, TRIB3, RNF10, ZBTB21, SHISA2, IQGAP1, MAPKAPK2, RIOK1, CENPV, PTPN12, RTL8C, SIAH1, CAP1, MFAP1, TRAPPC1, PLD1, ACSL1, SYTL2, TMEM131L, CR1, SH3BGRL3, PIK3CA, INTS12, ELF2, IGF2R, ABCF1, SPIN4, TNFRSF1A, IQCB1, MBP, RIPK3, SEMA4B, ATL1, SINHCAF, CHD7, BTN2A2, RILPL2, ZNF484, PIGA, MMD, RALB, RAD21, TBC1D15, CHMP7, ICMT, AVPI1, PRP4K, BZW2, NCOA3, TMEM207, PABPC1, TARBP1, SLC39A3, STK40, SAP30, IL23A, SLC25A3, FAM117B, DHX40, SAXO5, CDC20, ZNF226, FASTKD5, LGALS3BP, MAL2, WDR48, MUC13, CEBPB, BCL11A, GRIK4, RSPH4A, EBLN2, PGAM4, TUT7, TMCO1, FAM110A, MYNN, NUMB, RNF103, TOR1AIP1, UBE2A, SH2D3C, ACOT4, CCDC107, MANF, RPS6KB1, ING3, ASMT, BIRC2, BCKDK, B3GAT1, F2R, YTHDC1, ALDH9A1, SREK1, MAPK7, PCMT1, TMEM223, CCL4L2, NOL11, IFI27L2, ZNF3, DHRS3, ABI3, PLG, P2RY10, PNO1, DCP1A, KLF2, PPP1R8, TPCN2, EIF3B, CTNNA1, WBP1L, VIRMA, PLCXD2, USP36, UTP23, GPATCH3, AP1B1, LAG3, IL6ST, SLC25A20, AOAH, MASTL, RPL32, CASC3, PHF12, CHRAC1, COQ8A, TBCD, ITPRIPL1, HMGXB4, NUDT15, SRXN1, UBALD2, RNASE1, HBP1, ANO9, PTGDR, PRDM8, SCD5, RCN1, PGGHG, MTHFS, DMAC1, BCAT1, IMPA1, MT1E, DUSP8, BYSL, RB1CC1, FZD6, JMJD1C, ARMCX1, GNG10, RBL1, MRPL51, TMED10, MT1G, ATAD2, CRY2, RHPN1, DNASE2, FBXL16, TXLNG, FAM53C, MT1A, ARPC5, ERF, RERE, CANX, CCT6B, ZXDA, MXI1, RAE1, CTSC, GK, GTF2B, RAP1GAP, TNPO1, MXRA8, RNMT, SEC31B, TTC19, SLC5A3, WDR43, ALG10B, GALNT12, PHF20L1, ATP7B, UBR5, GNG5, PPP1R18, CD58, MOB1A, GNS, RGPD1, RRS1, ACKR3, LAMP2, BID, SFMBT2, GOLGA8B, TMEM70, FBXO32, YTHDF3, ZNF529, ACSL4, CES1, BTBD17, ITM2A, MT2A, RGS19, POLR1F, ACTR3, RAB11FIP2, RPA2, NOTCH1, LZTS3, TRA2A, B4GALT5, MS4A4A, NAA16, RBM38, M6PR, USP42, FBXL3, SYN1, CDK2AP2, TRMT112, ZMYM6, WBP4, PAQR4, BUB3, SFT2D1, AURKA, TUBA1B, KIFC2, BIRC3, TMBIM4, TRAF4, TM6SF1, CD59, SPPL2A, MAP2K1, PRKCB, CDH23, FASLG, POLR1C, AGO2, GZMA
Column: 41467_2017_2688_MOESM10_ESM.xlsx-b_chr8_fc_1_5_p_0_05-Supplementary_Dataset_8_Differentially_expressed_genes_associated_with_chr_11_loss_and_chr_8_gain_lesions
Caption: regions (Fig. 2e) and with specific GEPs, e.g., chr.11 MDR with dysregulated SLAMF6 or chr.**8**  Supplementary Data 8

Genes (417): ZNF484, LAG3, GNG10, NAA16, HIPK2, DEXI, FGD4, LZTS3, JMJD1C, F2R, SEMA4B, HARBI1, RAE1, AVPI1, CASC3, FASLG, TEX14, POLR1C, POMC, ING3, GNG8, SCD5, VKORC1, ZNF317, CCR1, TGIF1, ETS1, ACSL4, CD63, MT1A, SLC25A20, HLF, CAP1, SLC25A36, PLOD1, UTP23, GSTO1, RPS6KB1, PREB, SON, IQGAP1, MS4A4A, POLR1F, CEP95, TRAF4, MT1E, CRYZ, RALBP1, RBM38, B3GAT1, DDIT4, DUS3L, WBP1L, GLB1, BTBD17, ZBTB10, PRKCB, RAB30, FAM110A, GZMA, TOR1AIP1, ABCF1, IRF2BP2, EBAG9, CCDC107, MRPL51, MOB3C, B4GALT5, TTC19, PTPN12, HSP90AB1, MAPK7, ERF, MBIP, USP36, HBP1, GPATCH3, TRAPPC1, TM4SF19, CFAP298, M6PR, SH3BGRL3, SDF2L1, PPP3CA, NPTN, TGS1, PLG, MAPK1, C5orf24, OGDH, TNFRSF1A, INTS12, HCST, LILRA5, STK40, ALG3, ZNF622, MTX3, RHBDF2, PARD6A, MT1G, P2RY10, TRA2A, DKC1, SNX10, MGST3, EBLN2, AGO2, BTG3, MANF, CHMP7, PTPN6, SFMBT2, SHISA2, COIL, HOXC4, LAIR2, ST8SIA1, LRATD2, LTA, ZXDA, BTN2A2, LAT2, RAB11FIP2, RILPL2, PCMT1, YTHDC1, PDLIM7, DTX2, XRN2, PAK1IP1, ACSL1, NUMB, PNO1, CEBPB, TFB2M, IBA57, ACKR3, BIRC3, SFT2D1, ILF3, MUC13, S100A11, LANCL2, RWDD1, COQ8A, TGIF2, TM6SF1, CAPS, BYSL, TRMT112, MSC, FAM117B, CD44, LAMP2, KIFC2, LGALS3BP, GALNT12, FASTKD5, RNASE1, ARRB1, TNPO1, GALK1, ATL1, HAVCR2, GFOD1, PRDM8, NACC2, ADNP2, VAV3, PRRT1, PPP1R8, NUP88, PGAM4, PTRH1, ISCA1, PTDSS1, RIPK3, CENPV, MGAT1, BCL11A, CEP44, EIF3B, PIK3AP1, RERE, UBE2A, SIAH1, SAP30, ZBTB21, DDB1, FXR1, DDX21, SRRM1, RB1CC1, MTPAP, PHF12, SLC1A4, GOLGA8B, NOTCH1, GPT2, PGGHG, TARBP1, SLC39A3, UBR5, COA3, PRDX3, RIMS3, PIK3IP1, ABI3, SH2D3C, ACTA2, SDHAF1, SLC25A3, DMAC1, GTF2B, C12orf75, RAD21, TOMM20, PAQR4, IQCB1, VPS37C, TUBA1B, RRP36, BCKDK, ZNF529, ZNF226, PDZD4, GRIK4, TBCD, IGF2R, XDH, CLK1, DHRS3, CX3CR1, WDR48, FBXO32, PDE6D, EIF2AK3, ARL6IP5, CDK2AP2, ATXN2L, BSDC1, TMEM131L, WBP4, ZEB2, MTLN, ANO9, FAM53C, CTSC, MRPL20, COMMD1, IMPA1, AURKA, USP42, MED30, PYCARD, WDR43, CHD7, CD58, PARP8, TARDBP, SERTAD3, IGF1R, RIOK1, PARP2, ZNF3, UBALD2, KIAA1671, SREK1, GNS, SERPINF1, ENG, BZW2, CTLA4, BRK1, DHX40, RNMT, JADE1, RHOH, SMUG1, TEX264, MAGI3, SAXO5, C8orf33, PPP1R18, SPTBN1, ATP6V1D, PALLD, RTL8C, TUBB6, HSBP1, MED23, CTNNA1, DLG3, RNF103, ZHX1, EYA2, FBXL16, ZNF10, C17orf58, MYNN, TMEM207, RCN1, YTHDF3, SYTL2, RGS12, MAL2, NUDT15, MAP2K1, NR1D2, CRY2, PLGLB1, DUSP8, MASTL, VIRMA, LIMS1, FZD6, NOL11, CANX, YWHAB, TXLNG, PTGDR, FAM20C, ACOT4, ASNSD1, CD2BP2, KBTBD8, MBP, TBC1D15, ELF2, CSDE1, CDC20, PHF13, SPPL2A, RSPH4A, SRPRB, ID2, BID, ATXN7L2, MXI1, FPR2, ATP7B, BUB3, SPIN4, CR1, RALB, PIGA, MAPKAPK2, ARMCX1, PLLP, TMEM254, TMED10, ACOT9, INO80D, ATP6V0E1, TUT7, CHRAC1, MEGF9, MXRA8, TMEM205, DNASE2, BTLA, ICMT, PABPC1, FHL1, FBXO3, ARPC5, BIRC2, TPCN2, GNA13, RGS19, MMD, EID3, CCT6B, AP1B1, RAP1GAP, IL6ST, PLD1, CDKN1C, PIK3CA, CALR, TUBA4A, ABCG1, PRP4K, GCNT1, NCOA3, CDH23, RHPN1, ITM2A, TCERG1, RNF10, OSER1, ATAD2, RPL8, PHF20L1, RBL1, TRIB3, BNIP1, RPA2, ITPRIPL1, TMCO1, AKAP12, ACTR3, GNG5, WHAMM, ABCE1, KLF2, MFAP1, SEC31B, CYLD, ASXL1, ATP1B3, COPS3, MYC, TMBIM4, BCAT1, SYN1
Column: 41467_2017_2688_MOESM10_ESM.xlsx-b_chr8_fc_1_5_p_0_05-Unnamed_8
Caption: regions (Fig. 2e) and with specific GEPs, e.g., chr.11 MDR with dysregulated SLAMF6 or chr.**8**  Supplementary Data 8

Genes (393): PLXNA3, SMIM13, TRIM23, RBM48, DDX47, WBP11, GPAA1, EXOSC9, TTC39C, SLC71A1, KLHL24, SAAL1, SH2B3, SYS1, HSPA14, PER2, ITM2C, DRAXIN, CPVL, NSFL1C, TOE1, ZNF136, PHLPP2, KANSL2, SULT1A1, OTUD4, UBE2G1, YEATS4, BOD1, CTNNAL1, PTPRF, RPF1, SPATA2, ZNF326, MATR3, AGAP1, DHX9, PDE4D, JOSD1, MUL1, HSF2, ATL2, ACSL3, KMT2E, CSNK1G3, TMEM59, C3orf38, BEX2, HM13, DSTYK, IDS, MRPL47, C18orf21, GPRASP2, CASZ1, LPAR3, SLC30A5, SMARCA5, AAR2, PPP2CA, TMEM192, SRSF10, CENPN, LYZ, HPS4, PLK4, CDC14A, NKIRAS1, MYBL1, COPS2, UQCRFS1, AFDN, TFG, HDIP1, MB21D2, YTHDF2, THRA, SREBF1, ZNF789, EP300, CABYR, USP13, TFAM, LNX1, MRPL22, KHDRBS3, PDIK1L, PFN2, TRMT10C, IP6K2, EPG5, ODAD4, FBXO11, CLDN20, TIMM29, PLEKHF2, FOXO3, RSPH1, MRPL44, NAF1, CCL28, CDS1, UBE2D2, KCNH3, ZNF618, CRY1, UPRT, SDE2, AKAP8, SACK1D, EOLA1, TET2, PPM1A, TAF5L, ILF2, ACBD3, SMC3, PSMD12, VWCE, MAPK6, LARP6, LPAR2, TANC2, SMDT1, DUSP10, ASB3, SCRN1, CDCA4, RAMAC, COL9A2, THUMPD2, TNFRSF21, CDKN1A, PIK3C2A, PBK, SNRPB2, LTC4S, MIDEAS, EOLA2, EIF1, VSIG2, TSN, NFIA, VAPA, ZBTB43, HNRNPM, EIF1B, GTF3C4, COQ10B, BHLHE40, PITHD1, BAG4, TMSB15B, KLF10, NRTN, KLHL11, ARID4A, RBSN, ETF1, ASB7, BCL2, KLHDC2, HIP1R, ITPRID2, FBXW7, SCD, BLOC1S2, POLR2D, CDK5R1, FBXO8, PPP6R2, LDLR, TUFT1, MAP3K20, PEX13, CERS1, CHPT1, PTPN1, GSTM2, PATZ1, CEP112, NAV2, NBEA, TNFRSF13C, OR8B8, SALL2, MAD2L1BP, DNAI4, ASB8, DNASE1L1, POMGNT2, ZNF207, EAF1, RAB21, KLF6, UBE2L3, ZNF541, SETD9, CLDND1, ABCA1, UTP18, G3BP2, ELK4, DYNLT3, NCAPH2, GRPEL1, NGRN, DAG1, ZBTB5, RCE1, LRRC8C, DNAJC27, SENP2, C19orf73, NAA30, PEAK1, PCF11, RPS7, MNT, LRRC37B, FANCB, FBXO21, NGDN, FAH, SPTY2D1, ABCA5, TCAF2, GALNT4, PATL1, BCL7B, ANKRD20A1, C1QTNF6, SBDS, ZFP91, CAMLG, AMFR, SETMAR, PLCB1, PHF5A, KLF9, TRIAP1, DRG1, WNT10B, DNAJB9, HROB, RAB15, PIM3, RAB9A, LAPTM4B, GGT7, EIF5, TCEA3, TIMM23, ANKRD36, MZT1, GPM6B, QTRT2, ARL4A, CNIH2, SPRTN, UBE2D3, CIRSR, DDX24, EIF1AD, NPAS1, ARRDC4, CREBRF, KLHL28, MED9, GOLT1B, HAUS8, PSMD6, ZNF410, MMADHC, BCLAF1, EIF4H, GPR15, IFT57, TSPAN13, PPTC7, PKD2, CAMK2N1, SKP1, PSMD9, DEGS1, CA11, KPNA2, PSMA2, PSMC2, RAB2A, TRMT61B, ISCU, RIOK2, BRF2, VPS37D, MOB4, ADPRS, ST7, CDK7, MALSU1, ERN1, MVB12B, AFF3, RTRAF, VCPKMT, DPM1, H2AZ2, COPS8, NFKBIA, RMND5A, NAA20, MED13, CDC42EP4, TRAM2, RANBP2, MARCHF5, CCDC59, CWC25, NFIX, ZNF655, TMPO, RBM11, DHX57, TADA1, FEN1, NOP58, DNAJC25, SPRY1, TSFM, TMEM11, PRDM2, BNIP2, HIF1A, PPP4R4, ST6GALNAC4, OSCP1, ZXDB, PRC1, RORA, EMC3, PRMT2IP, BBOF1, MORF4L1, FEM1B, NUP54, CDC5L, PRNP, HPS1, RELB, DUSP11, UTP15, ANXA7, LONRF3, MED19, PEMT, NXT1, HMGB3, HAS3, SERINC1, DENND2C, MAX, PNPLA8, LARGE1, GABPB1, DCAF4, SRP19, ZBTB25, CUX1, FAM133B, DRC5, PLEKHM1, COL6A1, HERC5, DNAJC2, KHNYN, TP53INP2, CD83, MTMR1, CIBAR1, PSMD10, PSMA3, FIGNL1, EXOSC6, PPIF, ATG14, PLEKHM2, CEP43, LLPH, LONRF1, EID2, USP30, BEX4, RAD23B
Column: 41467_2017_2688_MOESM10_ESM.xlsx-c_overlap_11_and_8-Supplementary_Dataset_8_Differentially_expressed_genes_associated_with_chr_11_loss_and_chr_8_gain_lesions
Caption: regions (Fig. 2e) and with specific GEPs, e.g., chr.11 MDR with dysregulated SLAMF6 or chr.**8**  Supplementary Data 8

Genes (275): AP1M1, ZNF322, DPAGT1, MB, NVL, H3C10, P2RY8, H2BC26, STX6, NUP43, H2AC15, FKBP5, FLI1, PHF23, ACO1, CCDC77, AKNA, RAB22A, OPTN, PAK2, ZNF154, MRPS25, ZSCAN32, RSBN1L, DNAJC24, H1-5, COPB2, TTC13, TRAF5, OXR1, MICOS10, PRIM2, FOXRED1, PRKAR1A, ARHGEF3, TRPV2, H3C13, H3C4, RUVBL1, BAZ2B, COLEC11, CCM2, TFIP11, HINFP, PHRF1, RALA, SACM1L, H3C7, TLL2, ZCCHC17, LDAF1, CENATAC, CPSF2, RESF1, CBR4, NUB1, PCSK7, CDK10, APBB1IP, ATP11B, IPO11, CSTF3, IFNAR1, ATG4A, ARHGAP9, HSD17B4, NCKAP1L, ACLY, DYNLL1, ICA1L, MRPL18, AHSA1, CRISP1, LYZL1, NPAT, DUSP2, CD53, SLC4A7, CMIP, NFATC3, PACSIN2, MLKL, SLC9A4, ADIPOR2, KLHL6, ZNF263, H4C13, H2BC18, SDHD, RPUSD3, ARHGAP30, DYNC1I2, EIF2B5, MVD, ITPKB, SNX27, ANXA2R, CA5B, ZNF765, FAM120B, RAX2, OAS2, HSPE1, GLRA2, SCYL3, DOP1B, SLC37A4, BLOC1S5, RTEL1, TLN1, H3C15, ASPN, PYGB, PCNX4, METTL13, RASA3, RPS6KA1, CUL4A, MMS19, AIDA, HSPD1, ACAT1, AIFM1, DNAJC15, H4C5, TRIM4, HAUS2, MX2, ZMYM1, LRRC8D, GLS, BTN2A1, SNAPC3, AARS1, GLT8D1, GIMAP6, CYB5B, TBL1X, SLC7A1, RAB40C, VMP1, RIPOR2, H1-2, H2AX, SPHK2, TTC17, H4C16, ZNF850, TAF1D, GIMAP8, ALDOC, H2BC5, TPM3, TXLNA, ACSL5, CES3, SKAP2, ZSWIM6, EXT2, ZNF792, TRIM5, UBAC2, FYN, PCID2, KRT39, GNPDA1, BAZ1A, MCF2L2, H4C14, GSDMA, TRIP11, H4C15, PARP4, PRKAA1, CLOCK, HNRNPA2B1, H2AC8, SLC40A1, ENPEP, SETD3, CWF19L2, ZNF730, CHCHD4, AKTIP, NMT1, H2AC21, ATG7, CSHL1, ZNF248, CD200R1, TMPRSS11E, PARN, STIP1, HSPH1, PDE8B, PLRG1, SS18, TAF8, ZW10, TACC3, HNRNPDL, GIMAP5, SV2B, IGFBP5, TNFSF14, H1-4, COX10, EHD1, NEMP1, H3C6, SPTAN1, MSL3, CTAGE15, ABCC5, RAB5B, RNF213, NOL10, GIMAP4, RAB7A, SIK3, GAD1, H2AC6, RAD51, PDE7A, KLHL22, UPF2, CTC1, PPID, KLLN, H1-3, IL17RB, HPCAL1, ITK, TRAPPC11, TTN, CBL, GRK5, PIGU, AGK, MAT2A, RASA1, SLC8B1, IL10RB, RAB10, HSPA1A, DCAF7, LARP4B, H2BC12, RASAL3, H4C6, CD47, ARL17B, EXOC2, H4C2, LGALS14, COX16, SIPA1, SLC4A5, REXO2, TTL, ZHX2, NLRX1, NT5C2, SLAMF6, WIPF1, EYA3, VPS41, HSPA8, ACAA2, RNF13, HSPA1B, GLG1, XPO6, ARHGEF2, CLIP4
Column: 41467_2017_2688_MOESM10_ESM.xlsx-c_overlap_11_and_8-Unnamed_2
Caption: regions (Fig. 2e) and with specific GEPs, e.g., chr.11 MDR with dysregulated SLAMF6 or chr.**8**  Supplementary Data 8

Paper: PMC5814445 (part 4 of 7)
